Paper: PMC10327008
Source: Rummagene, which extracts columns of genes from supplementary tables. Genes are given as human symbols even where the study used another organism, and not in the table's order.

Column: media-1.pdf-1-Gene
Caption: SC1015 were differentiated into neural progenitor cells (NPC) followed by differentiation into DA neurons (**Figure S1A**)
Genes (5): MCAT, MT-ATP6, MT-CO1, MT-ND1, NUCB1
